Source: Rummagene, which extracts columns of genes from supplementary tables. Genes are given as human symbols even where the study used another organism, and not in the table's order.

Genes (7): ESPN JAG1 MYO7A PTPRQ PVALB S100A1 SOX2
Column: Table_1.DOCX-0-Antibodies
Caption: following a standard procedure (Huang et al., 2013). The antibodies used are shown in **Supplementary Table**  Click here for additional data file

Paper: PMC8785685
